Gene lists read by software from the paper's tables and supplementary files (Rummagene). Names were converted to human gene symbols, whatever the organism studied; row order is not kept.

Genes (7): ACTB, APEX1, GAPDH, LONP1, MT-ND1, OGG1, POLG
Column: FEB4-11-546.nxml--GENE
Caption: Relative mtDNA content was determined as described in Rooney et al. (20**1**)  Oligonucleotide sequenceOGG1POLGAPE1TWINKLExL‐mitoGAPDHACTBND1B2 microglobulinLONP1

Genes (16): ACLY, AK2, CCS, CLPP, CNN3, CTSD, GAPDH, GPD1L, IRS4, LONP1, PRDX6, RCN2, SDHB, TPI1, TRAP1, TXNDC5
Column: FEB4-11-546-s001.docx-0-Gene
Caption: (Invitrogen™). The mitochondrial fragment (16 540 bp) was amplified using the oligos xL‐mito (Table **S1**)  Table S1. Table of significant proteins identified in IP LC‐MS/MS in NEK5 Cells. NEK5WT was co‐IP from crude mitochondrion using flag‐tag antibody. Samples were submitted to LC‐MS/MS and were analyzed in Scaffold Q+ v.3.3.2. The table shows a summary the proteins identified in the mitochondrion fraction of flag‐NEK5WT overexpressed cells with significant hits in MS analysis, Molecular Function and Biological Processes associated to those putative partners  Click here for additional data file

Paper: PMC7931231
